Paper: PMC11406183 (part 1 of 3)
Source: Rummagene, which extracts columns of genes from supplementary tables. Genes are given as human symbols even where the study used another organism, and not in the table's order.

Column: BLOOD_BLD-2023-023237-mmc2.xlsx-Feuil1-Unnamed_0
Genes (512): ABCE1, ABCG1, ABRACL, ACTB, ACTG1, ACTR2, ACTR3, ADA2, AHNAK, AK2, ALDOA, ALYREF, ANP32A, ANP32B, ANP32E, ANXA2, ANXA7, APEX1, ARF6, ARHGDIA, ARHGDIB, ARL6IP5, ARPC1B, ARPC2, ARPC3, ARPC4, ARPC5, ARPC5L, ATP2A2, ATP5F1B, ATP5F1E, ATP5MC3, ATP5ME, ATP5MF, ATP5MG, ATP5MK, ATP5PB, ATP5PD, ATP5PF, BANF1, BANK1, BASP1, BAX, BCAT1, BIRC3, BLOC1S2, BRK1, BTF3, BTG2, BUB3, BZW1, BZW2, C11orf58, C12orf57, C1QBP, CAB39, CACYBP, CALM1, CALM2, CALM3, CAP1, CAPG, CAPNS1, CAPZA1, CAPZB, CAST, CBX3, CCL17, CCL22, CCND2, CCR7, CCT2, CCT3, CCT4, CCT5, CCT6A, CCT8, CD27, CD40, CD47, CD52, CD53, CD70, CD74, CD79A, CDC123, CDC42, CDK6, CDKN1A, CFL1, CHCHD2, CHORDC1, CKS1B, CKS2, CLIC1, CMTM6, CNBP, CNN2, CORO1A, COTL1, COX17, COX6A1, COX6B1, COX6C, COX7A2L, COX7C, COX8A, COXFA4, CPNE5, CRIP1, CS, CSNK2B, CTSH, CXCR4, CYB5B, CYC1, CYCS, DARS1, DBI, DDX21, DEK, DERL3, DHFR, DIAPH1, DNAJA1, DUSP4, DUT, DYNLL1, EBI3, EEF1B2, EEF2, EFHD2, EIF1, EIF1AX, EIF2S2, EIF3E, EIF3H, EIF3I, EIF4B, EIF4G2, EIF4H, EIF5A, EIF5AL1, ENO1, ENSA, ENY2, ERH, ESD, ETF1, EZH2, EZR, FABP5, FAM107B, FBL, FKBP1A, FKBP2, FNBP1, FTH1, G3BP1, GAPDH, GDI2, GLO1, GLS, GNAI2, GNAI3, GNB1, GPI, GPX1, GSPT1, GTF2A2, H2AZ1, H2AZ2, H3-3B, HADHA, HDGF, HINT1, HLA-DPA1, HLA-DPB1, HLA-DQA1, HLA-DQB1, HLA-DRA, HLA-DRB1, HMGA1, HMGB1, HMGB2, HMGN1, HMGN2, HNRNPA1, HNRNPA2B1, HNRNPAB, HNRNPC, HNRNPDL, HNRNPF, HNRNPK, HNRNPM, HNRNPR, HNRNPU, HSP90AA1, HSP90AB1, HSPA8, HSPA9, HSPD1, HSPE1, HSPH1, ID2, IFI44L, IFI6, IL2RA, IL2RB, IL2RG, IPO7, IQGAP1, IRF5, IRF7, ISG15, ISG20, ITGB1BP1, JPT1, KHDRBS1, KLF6, KPNB1, KTN1, LAPTM5, LBR, LCP1, LDHA, LDHB, LGALS1, LGALS3, LIMD2, LMNB1, LPXN, LRRFIP1, LSM2, LSM3, LSM5, LTA, LTB, LYN, M6PR, MACROH2A1, MAPRE1, MATR3, MBD2, MBNL1, MCM3, MCM4, MCM6, MCM7, MDH1, METAP2, MGST3, MOB1A, MORF4L1, MRPL13, MRPL20, MRPL37, MRPL51, MRPS33, MS4A1, MSN, MT2A, MTHFD2, MTPN, MX1, MYH9, MYL12A, MYL12B, MYL6, MZB1, NACA, NAP1L1, NASP, NDUFA12, NDUFAB1, NDUFB2, NDUFS5, NHP2, NME1, NOL7, NOP10, NPM1, NSA2, NUCKS1, NUCLEOLIN, NUTF2, PA2G4, PABPC1, PAICS, PARK7, PARP1, PCLAF, PCNA, PDCD10, PDIA4, PEA15, PEBP1, PFN1, PGAM1, PGK1, PHB2, PKIG, PKM, PLP2, PMAIP1, PNP, PNRC2, POMP, PPA1, PPDPF, PPIA, PPM1G, PPP1R14B, PPP1R18, PRDX1, PRDX3, PRELID1, PRMT1, PRPF40A, PRR13, PSAP, PSMA4, PSMA7, PSMB1, PSMB2, PSMB4, PSMD1, PSME3, PTBP1, PTMA, PTPRC, RAB29, RAC1, RACK1, RAD21, RAD23A, RAN, RANBP1, RAP1A, RBM17, RBM3, RBMX, RFTN1, RHOA, RNPS1, ROCK1, RPA3, RPL10A, RPL11, RPL12, RPL13, RPL13A, RPL14, RPL15, RPL18, RPL18A, RPL19, RPL22, RPL23A, RPL24, RPL26, RPL27, RPL27A, RPL29, RPL30, RPL31, RPL32, RPL35, RPL36, RPL37, RPL37A, RPL38, RPL39, RPL4, RPL5, RPL6, RPL7, RPL7A, RPL8, RPL9, RPLP0, RPLP1, RPLP2, RPS12, RPS13, RPS14, RPS15A, RPS16, RPS17, RPS18, RPS19, RPS2, RPS20, RPS21, RPS23, RPS24, RPS25, RPS27A, RPS27L, RPS28, RPS3, RPS3A, RPS4X, RPS5, RPS6, RPS7, RPS8, RPSA, RRBP1, RRM1, RRM2, RSL1D1, RTN4, RUNX3, S100A11, S100A4, S100A6, SAE1, SAMD9L, SEC11A, SEL1L3, SEPTIN7, SERBP1, SERPINB1, SET, SH3BGRL3, SINHCAF, SLAMF7, SLC25A3, SLC25A5, SLC25A6, SLC38A1, SLIRP, SMAP2, SNRPB, SNRPB2, SNRPC, SNRPD1, SNRPD2, SNRPD3, SNRPE, SNRPF, SNRPG, SOD1, SRI, SRP14, SRP9, SRSF2, SRSF3, SSB, SSBP1, SSR4, SSRP1, ST13, STK38L, STMN1, SUMO2, SUPT16H, SWAP70, SYK, SYNCRIP, TAGLN2, TBCA, TCP1, TENT5C, TFAM, TFDP1, TFRC, TLN1, TMA7, TMEM50A, TMSB10, TMSB4X, TNFAIP8, TPI1, TPM3, TPM4, TRA2B, TRAF1, TRMT112, TUBA1B, TUBB, TUFM, TXN, TXNIP, TYMS, UBA52, UBE2L3, UBE2N, UQCR10, UQCRH, UQCRQ, VAMP8, VASP, VDAC1, VDAC3, VIM, WDR1, XAF1, XBP1, XPO1, XRCC5, XRCC6, YBX1, YWHAB, YWHAE, YWHAG, YWHAH, YWHAQ, YWHAZ, ZFP36L1, ZYX

Column: BLOOD_BLD-2023-023237-mmc3.xlsx-TFs-ensembl
Genes (1294): ADNP, ADNP2, AEBP2, AFF3, AHR, AIRE, ALX1, ALX3, ALX4, AR, ARGFX, ARHGAP35, ARID3A, ARID5B, ARNT, ARNT2, ARX, ASCL1, ASCL2, ASCL3, ASCL4, ASH1L, ATF1, ATF2, ATF3, ATF4, ATF5, ATF6, ATF6B, ATF7, ATOH1, ATOH7, BACH1, BACH2, BARHL1, BARHL2, BARX1, BARX2, BATF, BATF2, BATF3, BBX, BCL11A, BCL11B, BCL6, BCL6B, BCLAF1, BHLHA15, BHLHE22, BHLHE23, BHLHE40, BHLHE41, BMAL1, BMAL2, BMP2, BNC1, BNC2, CAMTA1, CAMTA2, CASZ1, CBFB, CBLL2, CDC5L, CDX1, CDX2, CDX4, CEBPB, CEBPE, CEBPG, CEBPZ, CERS3, CIC, CIZ1, CLOCK, CREB1, CREB3, CREB3L1, CREB3L2, CREB3L3, CREB3L4, CREB5, CREBL2, CREBZF, CREM, CRX, CTCF, CTCFL, CUX2, CXXC1, DACH2, DBP, DBX1, DBX2, DDIT3, DEAF1, DLX1, DLX2, DLX3, DLX4, DLX5, DLX6, DMBX1, DMRT1, DMRT2, DMRT3, DMRTA1, DMRTA2, DMRTB1, DMRTC2, DMTF1, DPF1, DPF2, DPRX, DR1, DRAP1, DRGX, E2F1, E2F2, E2F3, E2F4, E2F5, E2F6, E4F1, EBF1, EBF3, EBF4, EGR1, EGR2, EGR3, EGR4, EHF, ELF1, ELF2, ELF3, ELF4, ELF5, ELK1, ELK3, ELK4, EMX1, EMX2, EN1, EN2, EOMES, EPAS1, ERF, ERG, ERVK3-1, ESR1, ESR2, ESRRA, ESRRB, ESRRG, ESX1, ETS1, ETS2, ETV1, ETV2, ETV3, ETV4, ETV6, ETV7, EVX1, EVX2, EZH1, EZH2, FAM170A, FEV, FIGLA, FIZ1, FLI1, FOS, FOSB, FOSL1, FOSL2, FOXA1, FOXA2, FOXA3, FOXB1, FOXC1, FOXC2, FOXD2, FOXD3, FOXD4, FOXD4L1, FOXD4L3, FOXD4L4, FOXE1, FOXE3, FOXF1, FOXF2, FOXG1, FOXH1, FOXI1, FOXI3, FOXJ1, FOXJ2, FOXJ3, FOXK2, FOXL1, FOXL2, FOXM1, FOXN1, FOXN2, FOXN3, FOXN4, FOXO1, FOXO3, FOXO4, FOXP1, FOXP2, FOXP3, FOXP4, FOXQ1, FOXR1, FOXR2, FOXS1, GABPA, GABPB1, GATA1, GATA2, GATA3, GATA4, GATA5, GATA6, GBX1, GBX2, GCM1, GCM2, GFI1, GFI1B, GLI1, GLI2, GLI3, GLIS1, GLIS2, GLIS3, GMEB1, GMEB2, GON4L, GPN1, GRHL1, GRHL2, GRHL3, GSC, GSC2, GSX1, GSX2, GZF1, HAND1, HAND2, HBP1, HDX, HES1, HES2, HES4, HES5, HES7, HESX1, HEY1, HEY2, HEYL, HHEX, HIC1, HIC2, HIF1A, HIF3A, HINFP, HIVEP1, HIVEP2, HIVEP3, HLF, HLX, HMBOX1, HMX1, HMX3, HNF1A, HNF4A, HNF4G, HOXA1, HOXA11, HOXA13, HOXA2, HOXA3, HOXA4, HOXA5, HOXA6, HOXA7, HOXA9, HOXB1, HOXB13, HOXB2, HOXB3, HOXB4, HOXB5, HOXB6, HOXB8, HOXB9, HOXC10, HOXC11, HOXC12, HOXC13, HOXC4, HOXC5, HOXC6, HOXC8, HOXC9, HOXD1, HOXD10, HOXD11, HOXD12, HOXD13, HOXD3, HOXD4, HOXD8, HOXD9, HSF1, HSF2, HSF4, HSF5, HSFY1, HSFY2, ID1, ID2, ID3, IFI16, IKZF1, IKZF2, IKZF3, IKZF4, IKZF5, INSM1, INSM2, IRF1, IRF2, IRF3, IRF4, IRF5, IRF6, IRF7, IRF8, IRF9, IRX1, IRX2, IRX3, IRX4, IRX5, IRX6, ISL1, ISL2, ISX, JAZF1, JDP2, JUN, JUNB, JUND, KCMF1, KLF1, KLF10, KLF11, KLF12, KLF13, KLF15, KLF16, KLF17, KLF2, KLF3, KLF4, KLF5, KLF6, KLF7, KLF8, KLF9, LBX1, LBX2, LCOR, LCORL, LEF1, LEUTX, LHX2, LHX3, LHX4, LHX5, LHX6, LHX8, LHX9, LMX1A, LMX1B, LYL1, MAEL, MAF, MAFA, MAFB, MAFF, MAFG, MAFK, MAX, MAZ, MECOM, MEF2A, MEF2C, MEF2D, MEIS1, MEIS2, MEIS3, MEOX1, MEOX2, MESP2, MGA, MIDEAS, MIER1, MIER3, MITF, MIXL1, MKX, MLLT1, MLLT3, MLX, MLXIP, MLXIPL, MNT, MNX1, MSC, MSX1, MSX2, MTF1, MXD1, MXD3, MXD4, MXI1, MYB, MYBL1, MYBL2, MYC, MYCL, MYCN, MYF5, MYF6, MYNN, MYOD1, MYOG, MYT1, MYT1L, MZF1, NANOG, NEUROD1, NEUROD2, NEUROD4, NEUROD6, NEUROG1, NEUROG3, NFAT5, NFATC1, NFATC2, NFATC3, NFATC4, NFE2, NFE2L1, NFE2L2, NFE2L3, NFIA, NFIB, NFIC, NFIL3, NFIX, NFKB1, NFKB2, NFRKB, NFX1, NFYA, NFYB, NFYC, NHLH1, NHLH2, NKRF, NKX2-1, NKX2-2, NKX2-3, NKX2-4, NKX2-5, NKX2-6, NKX2-8, NKX3-1, NKX3-2, NKX6-1, NKX6-2, NOBOX, NOTO, NPAS1, NPAS2, NPAS4, NR0B1, NR1D1, NR1D2, NR1H2, NR1H3, NR1H4, NR1I2, NR1I3, NR2C1, NR2C2, NR2E1, NR2F1, NR2F2, NR2F6, NR3C1, NR3C2, NR4A1, NR4A2, NR4A3, NR5A1, NR5A2, NR6A1, NRF1, NRL, NSD2, OLIG1, OLIG2, OLIG3, ONECUT1, ONECUT2, ONECUT3, OSR1, OSR2, OTP, OTX1, OTX2, OVOL1, OVOL2, PATZ1, PAWR, PAX1, PAX2, PAX3, PAX4, PAX5, PAX6, PAX7, PAX8, PAX9, PBX1, PBX2, PBX3, PBX4, PCGF6, PDX1, PEG3, PGR, PHB2, PHF20, PHOX2A, PHOX2B, PITX1, PITX2, PITX3, PKNOX1, PKNOX2, PLAG1, PLAGL1, PLAGL2, POU1F1, POU2F1, POU2F2, POU2F3, POU3F1, POU3F2, POU3F3, POU3F4, POU4F1, POU4F2, POU4F3, POU5F1, POU6F1, POU6F2, PPARA, PPARD, PPARG, PRDM1, PRDM10, PRDM12, PRDM13, PRDM14, PRDM15, PRDM16, PRDM2, PRDM4, PRDM5, PRDM6, PRDM7, PRDM8, PRDM9, PREB, PROP1, PROX1, PROX2, PRRX1, PRRX2, PTF1A, RARA, RARB, RARG, RAX, RAX2, RBAK, RBPJ, RBPJL, RCOR1, RCOR2, RCOR3, REL, RELA, RELB, RERE, REST, RFX1, RFX2, RFX3, RFX4, RFX5, RFX7, RFX8, RFXANK, RHOXF1, RHOXF2, RLF, RORA, RORB, RORC, RREB1, RUNX1, RUNX2, RUNX3, RXRA, RXRB, RXRG, SALL1, SALL2, SALL4, SATB1, SATB2, SCRT2, SHOX, SHOX2, SIM1, SIM2, SIX1, SIX2, SIX3, SIX4, SIX5, SIX6, SKI, SKIL, SKOR1, SKOR2, SMAD1, SMAD2, SMAD3, SMAD4, SMAD5, SMAD9, SNAI1, SNAI2, SNAI3, SNAPC4, SOHLH1, SOX1, SOX10, SOX11, SOX12, SOX13, SOX14, SOX15, SOX17, SOX18, SOX2, SOX21, SOX3, SOX30, SOX4, SOX5, SOX6, SOX7, SOX8, SOX9, SP1, SP110, SP140L, SP2, SP3, SP4, SP5, SP6, SP7, SP8, SP9, SPDEF, SPI1, SPIC, SREBF1, SREBF2, SRF, SRY, ST18, STAT1, STAT2, STAT3, STAT4, STAT5A, STAT5B, STAT6, TAL1, TAL2, TBR1, TBX1, TBX10, TBX15, TBX18, TBX19, TBX2, TBX20, TBX21, TBX22, TBX3, TBX4, TBX5, TBX6, TBXT, TCF12, TCF15, TCF19, TCF20, TCF21, TCF25, TCF3, TCF4, TCF7, TCF7L1, TCF7L2, TCFL5, TEAD1, TEAD2, TEAD3, TEAD4, TEF, TFAM, TFAP2A, TFAP2B, TFAP2C, TFAP2D, TFAP2E, TFAP4, TFCP2, TFCP2L1, TFDP1, TFDP2, TFDP3, TFE3, TFEB, TFEC, TGIF1, TGIF2LX, TGIF2LY, THRA, THRB, TLX1, TLX2, TLX3, TOE1, TP53, TP63, TP73, TPRX1, TRERF1, TRPS1, TSC22D1, TSC22D2, TSC22D3, TSC22D4, TSHZ1, TSHZ2, TSHZ3, TUB, TWIST1, UBP1, UBTF, UNCX, USF1, USF2, VAX1, VAX2, VDR, VENTX, VEZF1, VSX1, VSX2, WIZ, WT1, XBP1, YBX1, YBX3, YY1, ZBED1, ZBED4, ZBTB1, ZBTB10, ZBTB11, ZBTB12, ZBTB14, ZBTB16, ZBTB17, ZBTB18, ZBTB2, ZBTB20, ZBTB21, ZBTB24, ZBTB25, ZBTB26, ZBTB3, ZBTB32, ZBTB33, ZBTB34, ZBTB35, ZBTB37, ZBTB38, ZBTB39, ZBTB4, ZBTB40, ZBTB41, ZBTB43, ZBTB44, ZBTB45, ZBTB46, ZBTB47, ZBTB48, ZBTB49, ZBTB5, ZBTB6, ZBTB7A, ZBTB7B, ZBTB7C, ZBTB8A, ZBTB9, ZEB1, ZEB2, ZFAT, ZFHX2, ZFHX3, ZFHX4, ZFP1, ZFP14, ZFP2, ZFP28, ZFP3, ZFP30, ZFP36L1, ZFP36L2, ZFP37, ZFP41, ZFP42, ZFP57, ZFP62, ZFP64, ZFP69, ZFP69B, ZFP82, ZFP91, ZFPM1, ZFPM2, ZFX, ZFY, ZGLP1, ZHX1, ZHX2, ZHX3, ZIC1, ZIC2, ZIC3, ZIC4, ZIC5, ZIK1, ZIM3, ZKSCAN1, ZKSCAN2, ZKSCAN3, ZKSCAN4, ZKSCAN5, ZKSCAN7, ZKSCAN8, ZMAT3, ZNF100, ZNF101, ZNF107, ZNF112, ZNF114, ZNF12, ZNF121, ZNF124, ZNF132, ZNF133, ZNF134, ZNF135, ZNF136, ZNF138, ZNF14, ZNF140, ZNF141, ZNF142, ZNF143, ZNF146, ZNF148, ZNF154, ZNF155, ZNF157, ZNF16, ZNF160, ZNF165, ZNF169, ZNF17, ZNF174, ZNF175, ZNF177, ZNF18, ZNF180, ZNF181, ZNF182, ZNF184, ZNF189, ZNF19, ZNF195, ZNF197, ZNF20, ZNF200, ZNF202, ZNF205, ZNF207, ZNF208, ZNF211, ZNF212, ZNF213, ZNF214, ZNF215, ZNF217, ZNF219, ZNF22, ZNF221, ZNF222, ZNF223, ZNF226, ZNF227, ZNF23, ZNF230, ZNF232, ZNF233, ZNF235, ZNF236, ZNF239, ZNF24, ZNF248, ZNF25, ZNF250, ZNF251, ZNF254, ZNF256, ZNF257, ZNF26, ZNF263, ZNF264, ZNF266, ZNF267, ZNF268, ZNF273, ZNF274, ZNF275, ZNF276, ZNF277, ZNF28, ZNF280A, ZNF280C, ZNF280D, ZNF281, ZNF282, ZNF283, ZNF284, ZNF286A, ZNF287, ZNF292, ZNF296, ZNF3, ZNF30, ZNF300, ZNF302, ZNF304, ZNF311, ZNF317, ZNF318, ZNF319, ZNF32, ZNF320, ZNF322, ZNF324, ZNF326, ZNF329, ZNF331, ZNF333, ZNF334, ZNF335, ZNF337, ZNF33A, ZNF33B, ZNF34, ZNF341, ZNF343, ZNF347, ZNF35, ZNF354A, ZNF354B, ZNF354C, ZNF358, ZNF365, ZNF366, ZNF37A, ZNF382, ZNF383, ZNF384, ZNF385A, ZNF385B, ZNF385D, ZNF394, ZNF395, ZNF396, ZNF397, ZNF398, ZNF404, ZNF407, ZNF408, ZNF41, ZNF410, ZNF414, ZNF415, ZNF416, ZNF417, ZNF418, ZNF419, ZNF420, ZNF423, ZNF425, ZNF426, ZNF43, ZNF430, ZNF431, ZNF433, ZNF436, ZNF438, ZNF439, ZNF44, ZNF440, ZNF441, ZNF442, ZNF443, ZNF444, ZNF445, ZNF446, ZNF449, ZNF45, ZNF451, ZNF454, ZNF460, ZNF461, ZNF462, ZNF467, ZNF468, ZNF470, ZNF471, ZNF473, ZNF474, ZNF479, ZNF48, ZNF480, ZNF483, ZNF484, ZNF485, ZNF490, ZNF491, ZNF493, ZNF496, ZNF497, ZNF500, ZNF501, ZNF502, ZNF503, ZNF506, ZNF507, ZNF510, ZNF511, ZNF513, ZNF514, ZNF516, ZNF517, ZNF518A, ZNF519, ZNF521, ZNF524, ZNF526, ZNF527, ZNF529, ZNF530, ZNF532, ZNF536, ZNF540, ZNF541, ZNF543, ZNF544, ZNF546, ZNF547, ZNF548, ZNF549, ZNF551, ZNF552, ZNF554, ZNF555, ZNF556, ZNF557, ZNF558, ZNF559, ZNF560, ZNF561, ZNF562, ZNF563, ZNF565, ZNF566, ZNF567, ZNF568, ZNF569, ZNF57, ZNF570, ZNF571, ZNF572, ZNF573, ZNF574, ZNF575, ZNF576, ZNF577, ZNF579, ZNF580, ZNF581, ZNF582, ZNF583, ZNF584, ZNF585A, ZNF586, ZNF587, ZNF589, ZNF592, ZNF593, ZNF596, ZNF597, ZNF599, ZNF600, ZNF605, ZNF606, ZNF607, ZNF608, ZNF609, ZNF610, ZNF611, ZNF613, ZNF614, ZNF615, ZNF616, ZNF618, ZNF619, ZNF620, ZNF621, ZNF622, ZNF623, ZNF624, ZNF626, ZNF627, ZNF628, ZNF629, ZNF639, ZNF641, ZNF644, ZNF646, ZNF648, ZNF649, ZNF652, ZNF653, ZNF654, ZNF655, ZNF66, ZNF660, ZNF662, ZNF664, ZNF665, ZNF667, ZNF668, ZNF669, ZNF671, ZNF672, ZNF675, ZNF677, ZNF678, ZNF679, ZNF680, ZNF681, ZNF682, ZNF683, ZNF684, ZNF687, ZNF689, ZNF69, ZNF691, ZNF692, ZNF695, ZNF696, ZNF697, ZNF699, ZNF7, ZNF70, ZNF700, ZNF701, ZNF703, ZNF704, ZNF705A, ZNF705D, ZNF705G, ZNF706, ZNF707, ZNF708, ZNF71, ZNF710, ZNF711, ZNF713, ZNF714, ZNF721, ZNF726, ZNF727, ZNF729, ZNF730, ZNF74, ZNF740, ZNF746, ZNF747, ZNF749, ZNF750, ZNF75A, ZNF75D, ZNF76, ZNF761, ZNF765, ZNF77, ZNF771, ZNF777, ZNF783, ZNF785, ZNF79, ZNF80, ZNF81, ZNF823, ZNF83, ZNF830, ZNF839, ZNF84, ZNF85, ZNF875, ZNF90, ZNF91, ZNF92, ZNF93, ZNF99, ZNFX1, ZSCAN1, ZSCAN10, ZSCAN12, ZSCAN16, ZSCAN18, ZSCAN2, ZSCAN20, ZSCAN21, ZSCAN22, ZSCAN23, ZSCAN25, ZSCAN26, ZSCAN29, ZSCAN32, ZSCAN4, ZSCAN5A, ZSCAN9, ZXDA, ZXDB, ZXDC, ZZZ3

Column: BLOOD_BLD-2023-023237-mmc3.xlsx-TFs-HGNC_symbol
Genes (1322): ADNP, ADNP2, AEBP2, AFF3, AHR, AIRE, ALX1, ALX3, ALX4, AR, ARGFX, ARHGAP35, ARID3A, ARID5B, ARNT, ARNT2, ARX, ASCL1, ASCL2, ASCL3, ASCL4, ASH1L, ATF1, ATF2, ATF3, ATF4, ATF5, ATF6, ATF6B, ATF7, ATOH1, ATOH7, BACH1, BACH2, BARHL1, BARHL2, BARX1, BARX2, BATF, BATF2, BATF3, BBX, BCL11A, BCL11B, BCL6, BCL6B, BCLAF1, BHLHA15, BHLHE22, BHLHE23, BHLHE40, BHLHE41, BMAL1, BMAL2, BMP2, BNC1, BNC2, CAMTA1, CAMTA2, CASZ1, CBFB, CBLL2, CDC5L, CDX1, CDX2, CDX4, CEBPA, CEBPB, CEBPE, CEBPG, CEBPZ, CERS3, CIC, CIZ1, CLOCK, CREB1, CREB3, CREB3L1, CREB3L2, CREB3L3, CREB3L4, CREB5, CREBL2, CREBZF, CREM, CRX, CTCF, CTCFL, CUX1, CUX2, CXXC1, DACH1, DACH2, DBP, DBX1, DBX2, DDIT3, DEAF1, DLX1, DLX2, DLX3, DLX4, DLX5, DLX6, DMBX1, DMRT1, DMRT2, DMRT3, DMRTA1, DMRTA2, DMRTB1, DMRTC2, DMTF1, DPF1, DPF2, DPRX, DR1, DRAP1, DRGX, DUXA, E2F1, E2F2, E2F3, E2F4, E2F5, E2F6, E4F1, EBF1, EBF3, EBF4, EGR1, EGR2, EGR3, EGR4, EHF, ELF1, ELF2, ELF3, ELF4, ELF5, ELK1, ELK3, ELK4, EMX1, EMX2, EN1, EN2, EOMES, EPAS1, ERF, ERG, ESR1, ESR2, ESRRA, ESRRB, ESRRG, ESX1, ETS1, ETS2, ETV1, ETV2, ETV3, ETV3L, ETV4, ETV5, ETV6, ETV7, EVX1, EVX2, EZH1, EZH2, FAM170A, FEV, FIGLA, FIZ1, FLI1, FOS, FOSB, FOSL1, FOSL2, FOXA1, FOXA2, FOXA3, FOXB1, FOXC1, FOXC2, FOXD2, FOXD3, FOXD4, FOXD4L1, FOXD4L3, FOXD4L6, FOXE1, FOXE3, FOXF1, FOXF2, FOXG1, FOXH1, FOXI1, FOXJ1, FOXJ2, FOXJ3, FOXK2, FOXL1, FOXL2, FOXM1, FOXN1, FOXN2, FOXN3, FOXN4, FOXO1, FOXO3, FOXO4, FOXP1, FOXP2, FOXP3, FOXP4, FOXQ1, FOXR1, FOXR2, FOXS1, GABPA, GABPB1, GATA1, GATA2, GATA3, GATA4, GATA5, GATA6, GBX1, GBX2, GCM1, GCM2, GFI1, GFI1B, GLI1, GLI2, GLI3, GLIS1, GLIS2, GLIS3, GMEB1, GMEB2, GON4L, GRHL1, GRHL2, GRHL3, GSC, GSC2, GSX1, GSX2, GZF1, HAND1, HAND2, HBP1, HDX, HES1, HES2, HES4, HES5, HES7, HESX1, HEY1, HEY2, HEYL, HHEX, HIC1, HIC2, HIF1A, HIF3A, HINFP, HIVEP1, HIVEP2, HIVEP3, HLF, HLX, HMBOX1, HMX1, HMX3, HNF1A, HNF1B, HNF4A, HNF4G, HOMEZ, HOXA1, HOXA10, HOXA11, HOXA13, HOXA2, HOXA3, HOXA4, HOXA5, HOXA6, HOXA7, HOXA9, HOXB1, HOXB13, HOXB2, HOXB3, HOXB4, HOXB5, HOXB6, HOXB7, HOXB8, HOXB9, HOXC10, HOXC11, HOXC12, HOXC13, HOXC4, HOXC5, HOXC6, HOXC8, HOXC9, HOXD1, HOXD10, HOXD11, HOXD12, HOXD13, HOXD3, HOXD4, HOXD8, HOXD9, HSF1, HSF2, HSF4, HSF5, ID1, ID2, ID3, IFI16, IKZF1, IKZF2, IKZF3, IKZF4, IKZF5, INSM1, INSM2, IRF1, IRF2, IRF3, IRF4, IRF5, IRF6, IRF7, IRF8, IRF9, IRX1, IRX2, IRX3, IRX4, IRX5, IRX6, ISL1, ISL2, ISX, JAZF1, JDP2, JUN, JUNB, JUND, KCMF1, KLF1, KLF10, KLF11, KLF12, KLF13, KLF14, KLF15, KLF16, KLF17, KLF2, KLF3, KLF4, KLF5, KLF6, KLF7, KLF8, KLF9, LBX1, LBX2, LCOR, LCORL, LEF1, LEUTX, LHX1, LHX2, LHX3, LHX4, LHX5, LHX6, LHX8, LHX9, LMX1A, LMX1B, LYL1, MAEL, MAF, MAFA, MAFB, MAFF, MAFG, MAFK, MAX, MAZ, MECOM, MEF2A, MEF2B, MEF2C, MEF2D, MEIS1, MEIS2, MEIS3, MEOX1, MEOX2, MESP2, MGA, MIDEAS, MIER1, MIER3, MITF, MIXL1, MKX, MLLT1, MLLT3, MLX, MLXIP, MLXIPL, MNT, MNX1, MSC, MSX1, MSX2, MTF1, MXD1, MXD3, MXD4, MXI1, MYB, MYBL1, MYBL2, MYC, MYCL, MYCN, MYF5, MYF6, MYNN, MYOD1, MYOG, MYT1, MYT1L, MZF1, NANOG, NEUROD1, NEUROD2, NEUROD4, NEUROD6, NEUROG1, NEUROG3, NFAT5, NFATC1, NFATC2, NFATC3, NFATC4, NFE2, NFE2L1, NFE2L2, NFE2L3, NFIA, NFIB, NFIC, NFIL3, NFIX, NFKB1, NFKB2, NFRKB, NFX1, NFYA, NFYB, NFYC, NHLH1, NHLH2, NKRF, NKX2-1, NKX2-2, NKX2-3, NKX2-4, NKX2-5, NKX2-6, NKX2-8, NKX3-1, NKX3-2, NKX6-1, NKX6-2, NOBOX, NOTO, NPAS1, NPAS2, NPAS4, NR0B1, NR1D1, NR1D2, NR1H2, NR1H3, NR1H4, NR1I2, NR1I3, NR2C1, NR2C2, NR2E1, NR2E3, NR2F1, NR2F2, NR2F6, NR3C1, NR3C2, NR4A1, NR4A2, NR4A3, NR5A1, NR5A2, NR6A1, NRF1, NRL, NSD2, OLIG1, OLIG2, OLIG3, ONECUT1, ONECUT2, ONECUT3, OSR1, OSR2, OTP, OTX1, OTX2, OVOL1, OVOL2, PATZ1, PAWR, PAX1, PAX2, PAX3, PAX4, PAX5, PAX6, PAX7, PAX8, PAX9, PBX1, PBX2, PBX3, PBX4, PCGF6, PDX1, PGR, PHB2, PHF20, PHOX2A, PHOX2B, PITX1, PITX2, PITX3, PKNOX1, PKNOX2, PLAG1, PLAGL1, PLAGL2, POU1F1, POU2F1, POU2F2, POU2F3, POU3F1, POU3F2, POU3F3, POU3F4, POU4F1, POU4F2, POU4F3, POU5F1, POU6F1, POU6F2, PPARA, PPARD, PPARG, PRDM1, PRDM10, PRDM12, PRDM13, PRDM14, PRDM15, PRDM16, PRDM2, PRDM4, PRDM5, PRDM6, PRDM7, PRDM8, PRDM9, PREB, PROP1, PROX1, PROX2, PRRX1, PRRX2, PTF1A, RARA, RARB, RARG, RAX, RAX2, RBAK, RBPJ, RBPJL, RCOR1, RCOR2, RCOR3, REL, RELA, RELB, RERE, REST, RFX1, RFX2, RFX3, RFX4, RFX5, RFX7, RFXANK, RHOXF1, RHOXF2, RLF, RORA, RORB, RORC, RREB1, RUNX1, RUNX2, RUNX3, RXRA, RXRB, RXRG, SALL1, SALL2, SALL3, SALL4, SATB1, SATB2, SCRT1, SCRT2, SEBOX, SHOX, SHOX2, SIM1, SIM2, SIX1, SIX2, SIX3, SIX4, SIX5, SIX6, SKI, SKIL, SKOR1, SMAD1, SMAD2, SMAD3, SMAD4, SMAD5, SMAD9, SNAI1, SNAI2, SNAI3, SNAPC4, SOHLH1, SOX1, SOX10, SOX11, SOX12, SOX13, SOX14, SOX15, SOX17, SOX18, SOX2, SOX21, SOX3, SOX30, SOX4, SOX5, SOX6, SOX7, SOX8, SOX9, SP1, SP110, SP2, SP3, SP4, SP5, SP6, SP7, SP8, SPDEF, SPI1, SPIB, SPIC, SREBF1, SREBF2, SRF, SRY, ST18, STAT1, STAT2, STAT3, STAT4, STAT5A, STAT5B, STAT6, TAL1, TAL2, TBR1, TBX1, TBX10, TBX15, TBX18, TBX19, TBX2, TBX20, TBX21, TBX22, TBX3, TBX4, TBX5, TBX6, TBXT, TCF12, TCF15, TCF19, TCF20, TCF21, TCF25, TCF3, TCF4, TCF7, TCF7L1, TCF7L2, TCFL5, TEAD1, TEAD2, TEAD3, TEAD4, TEF, TERB1, TFAM, TFAP2A, TFAP2B, TFAP2C, TFAP2D, TFAP2E, TFAP4, TFCP2, TFCP2L1, TFDP1, TFDP2, TFDP3, TFE3, TFEB, TFEC, TGIF1, TGIF2LX, TGIF2LY, THRA, THRB, TLX1, TLX2, TLX3, TOE1, TP53, TP63, TP73, TPRX1, TRERF1, TRPS1, TSC22D1, TSC22D2, TSC22D3, TSC22D4, TSHZ1, TSHZ2, TSHZ3, TUB, TWIST1, UBP1, UBTF, UNCX, USF1, USF2, VAX1, VAX2, VDR, VENTX, VEZF1, VSX1, VSX2, WIZ, WT1, XBP1, YBX1, YBX3, YY1, YY2, ZBED1, ZBED4, ZBTB1, ZBTB10, ZBTB11, ZBTB12, ZBTB14, ZBTB16, ZBTB17, ZBTB18, ZBTB2, ZBTB20, ZBTB21, ZBTB22, ZBTB24, ZBTB25, ZBTB26, ZBTB3, ZBTB32, ZBTB33, ZBTB34, ZBTB35, ZBTB37, ZBTB38, ZBTB39, ZBTB4, ZBTB40, ZBTB41, ZBTB43, ZBTB44, ZBTB45, ZBTB46, ZBTB47, ZBTB48, ZBTB49, ZBTB5, ZBTB6, ZBTB7A, ZBTB7B, ZBTB7C, ZBTB9, ZEB1, ZEB2, ZFAT, ZFHX2, ZFHX3, ZFHX4, ZFP1, ZFP14, ZFP2, ZFP28, ZFP3, ZFP30, ZFP36L1, ZFP36L2, ZFP37, ZFP41, ZFP42, ZFP57, ZFP62, ZFP64, ZFP69, ZFP69B, ZFP82, ZFP91, ZFPM1, ZFPM2, ZFX, ZFY, ZHX1, ZHX2, ZHX3, ZIC1, ZIC2, ZIC3, ZIC4, ZIC5, ZIK1, ZIM2, ZIM3, ZKSCAN1, ZKSCAN2, ZKSCAN3, ZKSCAN4, ZKSCAN5, ZKSCAN7, ZKSCAN8, ZMAT3, ZNF10, ZNF100, ZNF101, ZNF107, ZNF112, ZNF114, ZNF117, ZNF12, ZNF121, ZNF124, ZNF132, ZNF133, ZNF134, ZNF135, ZNF136, ZNF138, ZNF14, ZNF140, ZNF141, ZNF142, ZNF143, ZNF146, ZNF148, ZNF154, ZNF155, ZNF157, ZNF16, ZNF160, ZNF165, ZNF169, ZNF17, ZNF174, ZNF175, ZNF177, ZNF18, ZNF180, ZNF181, ZNF182, ZNF184, ZNF189, ZNF19, ZNF195, ZNF197, ZNF2, ZNF20, ZNF200, ZNF202, ZNF205, ZNF207, ZNF208, ZNF211, ZNF212, ZNF213, ZNF214, ZNF215, ZNF217, ZNF219, ZNF22, ZNF221, ZNF222, ZNF223, ZNF224, ZNF225, ZNF226, ZNF227, ZNF229, ZNF23, ZNF230, ZNF232, ZNF233, ZNF234, ZNF235, ZNF236, ZNF239, ZNF24, ZNF248, ZNF25, ZNF250, ZNF251, ZNF253, ZNF254, ZNF256, ZNF257, ZNF26, ZNF260, ZNF263, ZNF264, ZNF266, ZNF267, ZNF268, ZNF273, ZNF274, ZNF275, ZNF276, ZNF277, ZNF28, ZNF280A, ZNF280B, ZNF280C, ZNF280D, ZNF281, ZNF282, ZNF283, ZNF284, ZNF285, ZNF286A, ZNF287, ZNF292, ZNF296, ZNF3, ZNF30, ZNF300, ZNF302, ZNF304, ZNF311, ZNF317, ZNF318, ZNF319, ZNF32, ZNF320, ZNF322, ZNF324, ZNF326, ZNF329, ZNF331, ZNF333, ZNF334, ZNF335, ZNF337, ZNF33A, ZNF33B, ZNF34, ZNF341, ZNF343, ZNF345, ZNF347, ZNF35, ZNF350, ZNF354A, ZNF354B, ZNF354C, ZNF358, ZNF365, ZNF366, ZNF37A, ZNF382, ZNF383, ZNF384, ZNF385A, ZNF385B, ZNF385D, ZNF394, ZNF395, ZNF396, ZNF398, ZNF404, ZNF407, ZNF408, ZNF41, ZNF410, ZNF414, ZNF415, ZNF416, ZNF417, ZNF418, ZNF419, ZNF420, ZNF423, ZNF425, ZNF426, ZNF43, ZNF430, ZNF431, ZNF432, ZNF433, ZNF436, ZNF438, ZNF439, ZNF44, ZNF440, ZNF441, ZNF442, ZNF443, ZNF444, ZNF445, ZNF446, ZNF449, ZNF45, ZNF451, ZNF454, ZNF460, ZNF461, ZNF462, ZNF467, ZNF468, ZNF470, ZNF471, ZNF473, ZNF474, ZNF479, ZNF48, ZNF480, ZNF483, ZNF484, ZNF485, ZNF486, ZNF488, ZNF490, ZNF491, ZNF493, ZNF496, ZNF497, ZNF500, ZNF501, ZNF502, ZNF503, ZNF507, ZNF510, ZNF511, ZNF512, ZNF513, ZNF514, ZNF516, ZNF517, ZNF518A, ZNF519, ZNF521, ZNF524, ZNF526, ZNF527, ZNF529, ZNF530, ZNF532, ZNF536, ZNF540, ZNF541, ZNF543, ZNF544, ZNF546, ZNF547, ZNF548, ZNF549, ZNF550, ZNF551, ZNF552, ZNF554, ZNF555, ZNF556, ZNF557, ZNF558, ZNF559, ZNF560, ZNF561, ZNF562, ZNF563, ZNF564, ZNF565, ZNF566, ZNF567, ZNF568, ZNF569, ZNF57, ZNF570, ZNF571, ZNF572, ZNF573, ZNF574, ZNF575, ZNF576, ZNF577, ZNF579, ZNF580, ZNF581, ZNF582, ZNF583, ZNF584, ZNF585A, ZNF585B, ZNF586, ZNF587, ZNF589, ZNF592, ZNF593, ZNF595, ZNF596, ZNF597, ZNF599, ZNF600, ZNF605, ZNF606, ZNF607, ZNF608, ZNF609, ZNF610, ZNF611, ZNF613, ZNF615, ZNF616, ZNF618, ZNF619, ZNF620, ZNF621, ZNF622, ZNF623, ZNF624, ZNF625, ZNF626, ZNF627, ZNF628, ZNF629, ZNF639, ZNF641, ZNF644, ZNF646, ZNF648, ZNF649, ZNF652, ZNF653, ZNF654, ZNF655, ZNF658, ZNF660, ZNF662, ZNF664, ZNF665, ZNF667, ZNF668, ZNF669, ZNF670, ZNF671, ZNF672, ZNF675, ZNF677, ZNF678, ZNF679, ZNF680, ZNF681, ZNF682, ZNF683, ZNF684, ZNF687, ZNF688, ZNF689, ZNF69, ZNF691, ZNF692, ZNF695, ZNF696, ZNF697, ZNF699, ZNF7, ZNF70, ZNF700, ZNF701, ZNF703, ZNF704, ZNF705A, ZNF705D, ZNF706, ZNF707, ZNF708, ZNF709, ZNF71, ZNF710, ZNF711, ZNF713, ZNF714, ZNF718, ZNF721, ZNF74, ZNF740, ZNF746, ZNF747, ZNF749, ZNF750, ZNF75A, ZNF75D, ZNF76, ZNF761, ZNF77, ZNF771, ZNF777, ZNF783, ZNF79, ZNF8, ZNF80, ZNF81, ZNF823, ZNF83, ZNF830, ZNF839, ZNF84, ZNF85, ZNF875, ZNF90, ZNF91, ZNF92, ZNF93, ZNF99, ZNFX1, ZSCAN1, ZSCAN10, ZSCAN12, ZSCAN16, ZSCAN18, ZSCAN2, ZSCAN20, ZSCAN21, ZSCAN22, ZSCAN23, ZSCAN25, ZSCAN26, ZSCAN29, ZSCAN31, ZSCAN32, ZSCAN4, ZSCAN5A, ZSCAN9, ZXDA, ZXDB, ZXDC, ZZZ3
